Gene lists read by software from the paper's tables and supplementary files (Rummagene). Names were converted to human gene symbols, whatever the organism studied; row order is not kept.

Genes (521): AAAS AARS1 ABCD3 ABCE1 ABCF2 ACLY ACSL3 ACTN4 ACTR2 AFG3L2 AGK AHSA1 AIFM1 AIP AKAP11 AKAP8L ALG13 AMFR AMOT ANAPC7 AP3D1 ARCN1 ARF4 ARFGEF1 ARFGEF2 ARL1 ASNS ATAD3A ATM ATP5F1A ATP5F1B ATP5F1C ATP5MG ATP5MK ATXN2L AZGP1 BAG2 BAG6 BCLAF1 BIRC6 BRAT1 BSG BTAF1 BZW1 BZW2 C1QBP CACYBP CAD CAND1 CAND2 CANX CASP14 CCAR1 CCDC47 CCDC88A CCT2 CCT3 CCT4 CCT5 CCT6A CCT7 CCT8 CDC45 CDIPT CDKAL1 CFL1 CHCHD3 CIP2A CISD2 CKAP5 CLASP1 CLASP2 CLTC CLUH CNOT1 COPA COPB1 COPB2 COX15 COXFA4 CPSF3 CSE1L CSTA CTNND1 CTPS1 DCD DDB1 DDI2 DDX17 DDX20 DDX41 DDX5 DHCR24 DHCR7 DHX15 DIS3 DNAAF5 DNAJA1 DNAJA2 DNAJA3 DNAJB1 DNAJB12 DNAJB6 DNAJC11 DNAJC7 DNM2 DPM1 DSC1 DSG1 DSG2 DSP EEF1G EEF2 EEFSEC EFTUD2 EIF2S1 EIF3A EIF3B EIF3I EIF3L EIF4A1 EIF4A3 EIF4B EIF4G1 ELP1 EMD EPRS1 ERH ERLIN2 ESYT1 ESYT2 EXD2 EXOC6 FAAP100 FAF2 FANCD2 FANCI FAR1 FARSA FARSB FASN FASTKD5 FIP1L1 FKBP5 FKBP8 FLNA FLNC GALK1 GANAB GAPDH GART GBF1 GCN1 GEMIN4 GET3 GET4 GLOD4 GLRX3 GNAS GTF3C1 GTF3C3 H4C1 HACD3 HADHA HAT1 HAX1 HDLBP HEATR1 HECTD1 HELLS HERC1 HK1 HK2 HNRNPF HNRNPK HNRNPL HNRNPM HNRNPU HSD17B12 HSP90AA1 HSP90AB1 HSP90B1 HSPA1A HSPA4 HSPA4L HSPA5 HSPA6 HSPA8 HSPA9 HSPBP1 HSPD1 HSPH1 HUWE1 IARS1 IGF2BP1 IGF2R IMMT IMPDH2 INA INTS7 IPO4 IPO5 IPO7 IPO8 IPO9 IRAK1 IRS4 JAK1 JUP KCMF1 KCTD17 KCTD2 KCTD5 KEAP1 KHSRP KIF11 KIF5B KPNA2 KPNB1 KPRP KRT2 KRT6B LARS1 LBR LDHA LDHB LETM1 LIMA1 LMNA LMNB1 LRPPRC LRRC59 LTN1 MAGED1 MAGED2 MAT2A MCM3 MCM4 MCM5 MCM7 MDN1 MGST3 MMS19 MOB2 MON2 MTCH2 MTHFD1 MTHFD1L MTOR MTR MYBBP1A MYCBP MYH10 MYH14 MYH9 MYL6 NACA NAP1L1 NCAPD2 NCAPG NEFL NEFM NES NME1 NME2 NME3 NME4 NONO NPEPPS NPM1 NSUN2 NT5C2 NUCLEOLIN NUDC NUP133 NUP188 NUP205 NUP93 OBI1 ODR4 OPA1 OSGEP OTUD4 OXA1L PABPC4 PARP1 PCBP1 PCNA PDE12 PDS5A PFAS PFKFB2 PFKFB3 PGAM5 PHB1 PHB2 PHGDH PI4KA PISD PJA2 PLEC PLS3 POLD3 POLE POLR2B POLR2C PPHLN1 PPIA PPIL4 PPM1A PPM1B PPM1F PPP2R1A PPP2R1B PPP5C PRDX1 PRDX2 PRDX4 PRKDC PRMT1 PRMT5 PRPF31 PRPF6 PRPF8 PSMA1 PSMA3 PSMA4 PSMA5 PSMA6 PSMA7 PSMB1 PSMB5 PSMB6 PSMC1 PSMC2 PSMC3 PSMC4 PSMC5 PSMC6 PSMD1 PSMD11 PSMD12 PSMD13 PSMD14 PSMD2 PSMD3 PSMD4 PSMD6 PSMD7 PSMD8 QPCTL RACK1 RAI14 RAN RANGAP1 RARS1 RARS2 RBBP6 RBM10 RBM39 RDH14 RIOK3 RMDN3 RPA1 RPL11 RPL12 RPL22 RPL23 RPL35 RPL38 RPN1 RPS11 RPS12 RPS13 RPS14 RPS15A RPS16 RPS18 RPS19 RPS2 RPS20 RPS23 RPS25 RPS27 RPS27L RPS29 RPS3 RPS3A RPS5 RTCB RUVBL1 RUVBL2 S100A8 S100A9 SAMHD1 SAMM50 SBSN SCYL2 SEC61B SF3B1 SF3B3 SFPQ SFXN1 SFXN4 SGK3 SLC16A1 SLC1A5 SLC25A1 SLC25A10 SLC25A11 SLC25A12 SLC25A13 SLC25A22 SLC25A3 SLC25A4 SLC25A5 SLC25A6 SLC27A4 SLC3A2 SMC1A SMC2 SMC3 SMC4 SMPD4 SNRNP200 SPIN1 SPIN3 SPINDOC SPTAN1 SPTBN1 SPTLC1 SQSTM1 SRM SRPRA SRPRB SRRT SSR1 SSR4 SSRP1 STIP1 STK38 STK38L STOML2 STUB1 STXBP3 SYMPK SYNE2 TARBP1 TARDBP TARS1 TBC1D15 TBC1D4 TCAF1 TCOF1 TCP1 TECR TELO2 TFB2M THEM6 THRAP3 TIMM21 TIMM50 TMEM33 TMPO TNPO1 TNPO3 TOMM70 TRAFD1 TRIM21 TRIM28 TRRAP TTI1 TUBB TUBB2A TUBB2B TUBB3 TUBB4B TUBB6 TUBGCP2 TUFM UBA1 UBAC2 UBAP2L UBE2M UBE2O UBE3C UBL4A UBL5 UBR4 UBR5 UNC45A UPF1 UQCRC2 USP11 USP15 USP24 USP5 USP9X VARS1 VCP VDAC1 VDAC2 VDAC3 VIM VPS13B VPS4A VWA8 WDR6 XPO1 XPO5 XPO7 XPOT XRCC6 YTHDF2 YWHAB YWHAE YWHAG YWHAZ ZC3HAV1 ZW10 ZYX
Column: supp_RA117.000847_133748_2_supp_180948_pd38xp.xlsx-Replicate1-Gene_names
Caption: Supporting Information

Genes (733): AAAS AAMP AARS1 AASDHPPT ABCD3 ABCE1 ABCF1 ABCF2 ACLY ACP1 ACSL3 ACSL4 ACTBL2 ADD1 ADRM1 AFG3L2 AGK AHCY AHSA1 AIFM1 AIMP2 AIP AKAP11 AKAP8L ALDH18A1 ALDH1B1 ALDH3A2 ALDOA ALG1 ALG13 AMBRA1 AMFR ANKRD13A ANKRD17 AP3S1 ARF4 ARF5 ARFGEF1 ARG1 ARMC6 ARPC3 ASCC3 ASNS ATAD3A ATM ATP12A ATP1A1 ATP2A2 ATP5F1A ATP5F1B ATP5F1C ATP5F1D ATP5MG ATP5MK ATP5PB ATP5PD ATP5PO ATXN10 AUP1 BABAM2 BAG2 BAG3 BAG6 BAX BCCIP BCLAF1 BIRC6 BRAT1 BSG BTAF1 BUB3 BZW1 BZW2 C1QBP CACNA1D CACYBP CAD CAMSAP3 CAND1 CAND2 CANX CAPRIN1 CARMIL1 CASP14 CBS CCAR1 CCAR2 CCDC47 CCDC88A CCT2 CCT3 CCT4 CCT5 CCT6A CCT7 CCT8 CDC73 CDIPT CDK1 CDKAL1 CDKN2A CEP170 CFL1 CHCHD3 CIP2A CISD2 CKAP4 CKAP5 CKB CLASP1 CLASP2 CLTC CNOT1 CNOT9 CNP COG1 COG4 COG5 COPA COPB1 COPB2 COPG2 COX6C CPSF1 CPSF3 CPSF6 CSDE1 CSE1L CTPS1 CUL2 DCAF7 DCD DDB1 DDI2 DDOST DDX1 DDX17 DDX20 DDX23 DDX5 DHCR7 DHRS7B DHX15 DHX36 DHX40 DIS3 DLD DNAAF5 DNAJA1 DNAJA2 DNAJA3 DNAJA4 DNAJB1 DNAJB12 DNAJB2 DNAJB4 DNAJB6 DNAJC19 DNAJC7 DNM2 DOCK7 DPM1 DRG1 DSC1 DSG1 DSP DSTN DYNC1H1 E2F7 EARS2 ECPAS EEF1D EEF1E1 EEF1G EEF2 EFTUD2 EIF3A EIF3B EIF3E EIF3F EIF3I EIF4A1 EIF4A3 EIF4B EIF4G1 ELAC2 ELOB ELP1 EMD ENO1 EPRS1 ERH ERLIN1 ERLIN2 ERP44 ESYT1 ESYT2 EXOC4 EXOC8 FAF2 FANCD2 FANCI FAR1 FARSA FARSB FASN FDFT1 FIS1 FKBP8 FLNA FLNB FLNC GALK1 GANAB GAPDH GART GCN1 GEMIN4 GET3 GET4 GFM1 GLOD4 GLRX3 GNAS GOLGA2 GPRASP2 GTF2B GTF2I GTF3C1 GTF3C3 GTF3C5 H4C1 HACD3 HADHA HADHB HAT1 HAX1 HCFC1 HDLBP HDX HEATR1 HECTD1 HELLS HIGD1A HK1 HK2 HLA-A HMOX2 HNRNPF HNRNPK HNRNPL HNRNPM HNRNPU HSD17B12 HSP90AA1 HSP90B1 HSPA1A HSPA2 HSPA4 HSPA4L HSPA5 HSPA6 HSPA8 HSPA9 HSPB1 HSPBP1 HSPD1 HSPH1 HUWE1 IARS1 IGF2BP1 ILF2 IMMT IMPDH2 INA IPO4 IPO5 IPO7 IPO8 IPO9 IRAK1 IRS4 JAK1 JUP KCMF1 KCTD17 KCTD2 KCTD5 KEAP1 KHDRBS1 KHSRP KIF11 KIF5B KPNA2 KPNB1 LAGE3 LAMTOR4 LARS1 LAS1L LBR LDHA LDHB LETM1 LMNB1 LRPPRC LRRC59 MAD2L1 MAEA MAGED1 MAGED2 MAP1B MAPK1 MAT2A MATR3 MCM3 MCM4 MCM5 MCM6 MCM7 MDN1 MFF MGA MLF1 MLF2 MMS19 MOB2 MON2 MPC2 MSH2 MSTO1 MT-CO2 MTCH2 MTHFD1 MTHFD1L MTOR MTR MVK MYBBP1A MYCBP MYH10 MYH14 MYH9 MYO19 MYO1B NACA NAP1L1 NAP1L4 NCAPD2 NCAPD3 NCAPG NCAPG2 NCAPH NDC1 NDUFA13 NDUFB4 NDUFS7 NEFL NEFM NME1 NME2 NME3 NME4 NONO NPEPPS NPM1 NSF NSMCE1 NSUN2 NT5C2 NUCLEOLIN NUDC NUDT21 NUP107 NUP160 NUP205 NUP88 NUP93 OBI1 ODR4 OGT OPA1 OPA3 OSBPL8 OSGEP OTUD4 OXA1L PA2G4 PABPC1 PABPC4 PAICS PANK4 PARP1 PCBP1 PCNA PDE12 PDS5A PELO PEX3 PFAS PFDN1 PFDN2 PFDN5 PFDN6 PFKFB2 PFKFB3 PGAM5 PGRMC1 PHB1 PHB2 PHGDH PI4KA PIGK PIGS PIK3R4 PISD PKM PKP1 PLAA PLS3 PNPT1 POLD1 POLE POLR1B POLR1C POLR2B POLR2C POLR2E POLR2H POLR3A PPHLN1 PPIA PPM1A PPM1F PPM1G PPP2R1A PPP5C PPP6R1 PRDX1 PRDX2 PRDX4 PRDX6 PRKAR1A PRKDC PRMT1 PRMT5 PRPF31 PRPF6 PRPF8 PSMA1 PSMA2 PSMA3 PSMA4 PSMA5 PSMA6 PSMA7 PSMB1 PSMB2 PSMB3 PSMB4 PSMB5 PSMB6 PSMB7 PSMC1 PSMC2 PSMC3 PSMC4 PSMC5 PSMC6 PSMD1 PSMD11 PSMD12 PSMD13 PSMD14 PSMD2 PSMD3 PSMD6 PSMD7 PSMD8 PSME3 PTGES3 PTPMT1 PTS QPCTL QRICH1 RAB39A RAB3GAP1 RAB5C RABEP1 RABL3 RACK1 RADIL RAN RANBP1 RANBP9 RANGAP1 RAP1GDS1 RARS1 RBBP4 RBM10 RBM39 RFC3 RHOT2 RIF1 RNF126 RNF5 RPAP1 RPAP3 RPL10A RPL11 RPL12 RPL13 RPL13A RPL14 RPL17 RPL18 RPL18A RPL19 RPL22 RPL23 RPL24 RPL27 RPL28 RPL3 RPL30 RPL34 RPL38 RPL4 RPL7 RPL7A RPL9 RPN1 RPS11 RPS12 RPS13 RPS14 RPS15A RPS16 RPS18 RPS19 RPS2 RPS20 RPS21 RPS23 RPS25 RPS27 RPS27L RPS3 RPS3A RPS5 RPS6 RPS8 RPS9 RRP12 RTCB RUVBL1 RUVBL2 SAMM50 SCO2 SCYL2 SEC16A SEC61A1 SEC61B SEC63 SERBP1 SERPINH1 SF3B1 SF3B2 SF3B3 SF3B6 SFN SFPQ SFXN2 SFXN4 SGK3 SGTA SKIC3 SLC16A1 SLC25A1 SLC25A10 SLC25A11 SLC25A12 SLC25A13 SLC25A22 SLC25A3 SLC25A4 SLC25A5 SLC25A6 SLC27A4 SLC3A2 SMC1A SMC2 SMC3 SMC4 SMN1 SMPD4 SND1 SNRNP200 SNRPD2 SNRPD3 SNRPE SON SPIN1 SPIN3 SPINDOC SPTAN1 SPTBN1 SPTLC1 SQSTM1 SRM SRPRA SRPRB SRRM2 SSBP1 SSR1 SSR3 SSR4 STIP1 STK38 STK38L STOML2 STRAP STUB1 SUGT1 SYMPK SYNCRIP SYVN1 TAB1 TAF4 TANGO6 TARBP1 TARDBP TARS1 TARS2 TARS3 TBC1D15 TBC1D4 TBCD TCAF1 TCOF1 TCP1 TECR TELO2 TET2 THEM6 THRAP3 TIMM21 TIMM29 TIMM50 TIMMDC1 TMEM126A TMEM33 TMEM70 TMPO TNPO1 TNPO3 TOMM70 TRAFD1 TRIM28 TRIP13 TRMT112 TRRAP TTC21B TTC27 TTC4 TTI1 TUBB TUBB2A TUBB2B TUBB3 TUBB6 TUBGCP2 TUFM U2SURP UBA1 UBAC2 UBAP2L UBE2M UBE2O UBE3C UBL4A UBR4 UBR5 UBXN1 UFD1 UFL1 UGGT1 UNC45A UPF1 UQCRC2 URI1 USP11 USP14 USP15 USP19 USP24 USP5 VAC14 VARS1 VAT1 VBP1 VCP VCPIP1 VDAC1 VDAC2 VDAC3 VIM VPS13B VPS35 VPS4A VWA8 WARS1 WDR48 WDR6 WDR77 WRNIP1 XPO1 XPO5 XPO7 XPOT XRCC5 XRCC6 YBX1 YTHDF2 YWHAB YWHAE YWHAG YWHAH YWHAQ YWHAZ ZC3HAV1 ZRANB1 ZW10 ZYX
Column: supp_RA117.000847_133748_2_supp_180948_pd38xp.xlsx-Replicate2-Gene_names
Caption: Supporting Information

Paper: PMC6166740
